Paper: PMC6347410
Gene lists read by software from the paper's tables and supplementary files (Rummagene). Names were converted to human gene symbols, whatever the organism studied; row order is not kept.

Column: v1.xml-Table_1-Gene
Genes (33): CLEC16A C9orf72 RETREG1 LAMP2 GPR65 ATG16L2 RAB7A APP WDFY3 PEX13 SNX14 PTPN2 GRN TMEM230 WAS ATG5 GBA1 TBK1 SMS PSEN1 EPG5 PLEKHM1 SMURF1 MEFV VPS13D ATP6AP2 CTNS MTMR3 ATG16L1 BECN1 ERBB2 IRGM LRRK2
